Source: Rummagene, which extracts columns of genes from supplementary tables. Genes are given as human symbols even where the study used another organism, and not in the table's order.

Genes (98): ANKRD39 ATF6 BRAF BRCA1 BRCA2 CDC73 CEP72 CHEK1 CHML CLIC1 DBI DUS3L EIF1AX EIF3A EIF3C EIF3E EIF3I EIF3M EIF4A1 ENOPH1 ERCC1 FBL GMDS GNG5 H2AX HNRNPC IK JMJD6 MAT2A MED21 MED26 MED9 MEPCE MRPL34 MRPS5 NDUFA5 NDUFS3 NIF3L1 NINJ1 NLN NOP14 NUDT1 NUDT9 NUP62 OGG1 PALB2 PHF5A PPP2R3B PSMA2 PSMA5 PSMA6 PSMA7 PSMB2 PSMC1 PSMD14 PSMD3 PSMD7 PTGES2 PTMA RAD51 RAN RBMX RP9 RPA1 RPAP2 RPL14 RPL21 RPL26 RPL32 RPL34 RPL4 RPL7A RPL9 RPN1 RPS19 RPS23 RRN3 RSRC1 SEM1 SF3A3 SF3B3 SF3B5 SIN3B SIRT1 SLC75A1 SNRPA1 SNRPD1 SNX17 SOS1 STAMBP SUPT5H SUPT6H SYS1 TMEM161A TUBA3E WDR83OS WEE1 XPO1
Column: celldisc201534-s2.xls-Table_S2-Table_S2A_Cluster_analysis_revealed_7_clusters_contsisting_of_98_genes
Caption: analysis, but also revealed which cluster was specifically associated with particular pathways (Figure 2c; **Supplementary Table S2A**)  Click here for additional data file

Genes (97): ANKRD39 ATF6 BRAF BRCA1 BRCA2 CDC73 CEP72 CHEK1 CHML CLIC1 DBI DUS3L EIF1AX EIF3A EIF3C EIF3E EIF3I EIF3M EIF4A1 ENOPH1 ERCC1 FBL GMDS GNG5 H2AX HNRNPC IK JMJD6 MAT2A MED21 MED26 MED9 MEPCE MRPL34 MRPS5 NDUFA5 NDUFS3 NIF3L1 NINJ1 NLN NOP14 NUDT1 NUDT9 NUP62 OGG1 PALB2 PHF5A PPP2R3B PSMA2 PSMA5 PSMA6 PSMA7 PSMB2 PSMC1 PSMD14 PSMD3 PSMD7 PTGES2 PTMA RAD51 RAN RBMX RP9 RPA1 RPAP2 RPL14 RPL21 RPL26 RPL32 RPL34 RPL4 RPL7A RPL9 RPN1 RPS19 RPS23 RRN3 RSRC1 SF3A3 SF3B3 SF3B5 SIN3B SIRT1 SLC75A1 SNRPA1 SNRPD1 SNX17 SOS1 STAMBP SUPT5H SUPT6H SYS1 TMEM161A TUBA3E WDR83OS WEE1 XPO1
Column: celldisc201534-s2.xls-Table_S2-Unnamed_1
Caption: analysis, but also revealed which cluster was specifically associated with particular pathways (Figure 2c; **Supplementary Table S2A**)  Click here for additional data file

Genes (17): CDC73 DUS3L ENOPH1 HNRNPC MED26 MED9 OGG1 PSMA6 RBMX RP9 RPL34 RPS19 RPS23 SIN3B SLC75A1 SNX17 WDR83OS
Column: celldisc201534-s7.xls-Table_S5-Table_S5_Results_of_the_17_siRNAs_showing_a_HR-defect_in_all_three_validation_assays_Mean_and_stdev_from_two_experiments
Caption: also showed an HRR defect in the RAD51 foci and DR–GFP assays (Figure 2e, **Supplementary Table S5**)  Click here for additional data file

Paper: PMC4860774
